Paper: PMC8119183
Gene lists read by software from the paper's tables and supplementary files (Rummagene). Names were converted to human gene symbols, whatever the organism studied; row order is not kept.

Column: jciinsight-6-143283-s012.xlsx-Sheet1-Unnamed_5
Caption: Supplemental Table 1
Genes (12): ATP1B3, BSG, CD47, ICAM1, INSR, ITGAV, ITGB1, LAMP1, LAMP2, LRP1, PRNP, PTPRJ
